Source: Rummagene, which extracts columns of genes from supplementary tables. Genes are given as human symbols even where the study used another organism, and not in the table's order.

Genes (8): ASPA, CBS, GNMT, MAOB, MECOM, PRODH, PYCR1, SMS
Column: ijms-26-00776.nxml-Table_1-Amino_Acid

Paper: PMC11765784
